Paper: PMC6932997
Gene lists read by software from the paper's tables and supplementary files (Rummagene). Names were converted to human gene symbols, whatever the organism studied; row order is not kept.

Column: Table_1.XLSX-Table_S1-Unnamed_1
Caption: prognostic, and biomarker. One hundred and twenty-eight previously identified prognostic biomarkers are listed in **Table S1**  Click here for additional data file
Genes (115): RBM3 RPS6KA5 CCNA2 SPAG5 ERBB2 HDAC9 H3-4 CD81 SLC2A1 AOC3 ARID1B COPS5 SLC16A1 CDH3 PKM FOXO3 CTHRC1 TP53INP1 KATNB1 PDPN HDAC5 ZHX3 ERBB3 RPLP1 PIAS1 POLD1 TWIST1 CIP2A SMN1 SET LOXL2 STIP1 SPHK1 CBX4 AIF1L PRKDC CCNB1 NECTIN4 KIF18A PARP3 RHBDD1 AGR2 TNC MSI2 BCL2 RSPO2 RSRP1 DHX32 CDK9 DKK2 KIF11 DOCK4 KHDRBS1 ACKR3 MMP9 PKD1 PDCD1 GFPT1 HOXD3 ALAD BCL2L11 VTCN1 YBX1 MET ENG SPP1 CA9 NQO1 RRM2 HSPA4 PAIP1 SDCBP CAP2 ANLN METTL13 GJA1 PGK1 IFNG TNFAIP8 BRCA1 PDGFRB CD44 FAP MTDH DDX3X HSF1 ITGB3 CD274 G6PD PCGF2 S100A4 TRIM21 CD151 XBP1 CD82 SEC62 SYK CTSD EGFR LCN2 KAT2B CD24 PROM1 CXCL12 FFAR4 ADAM33 ZNF217 MAP3K20 NCOA3 CHP2 KIFC1 ANXA3 HSP90AA1 PYCR1 WWC1
